Source: Rummagene, which extracts columns of genes from supplementary tables. Genes are given as human symbols even where the study used another organism, and not in the table's order.

Genes (6): RPS16, RPS17, RPS18, RPS19, RPS20, RPS21
Column: AO-64-42260-s1.pdf-28-S15

Genes (5): RPS23, RPS24, RPS25, RPS26, RPS27
Column: AO-64-42260-s1.pdf-29-Unnamed_0

Paper: PMC11905152
